Paper: PMC12901810
Gene lists read by software from the paper's tables and supplementary files (Rummagene). Names were converted to human gene symbols, whatever the organism studied; row order is not kept.

Column: 262_2025_4286_MOESM1_ESM.docx-0-Antibody
Genes (7): CD4, CD44, CD69, CTLA4, PDCD1, PTPRC, TNFRSF9
